Gene lists read by software from the paper's tables and supplementary files (Rummagene). Names were converted to human gene symbols, whatever the organism studied; row order is not kept.

Genes (87): CSF3, ARHGAP20, KCND3, DRG2, CIB4, GCM1, MAP1LC3B, THAP5, HHIPL1, NCBP2, VPS41, ZBTB45, C1orf159, ARC, KIAA1549L, RUNX2, ANXA8L1, AIDA, RPS19, TGOLN2, BRD3, DCAF1, SNX33, TPI1, GTF3C1, PEG10, HMGA2, POLR1A, PIK3CG, ZNF662, MST1, FAM107A, PPP2R1B, CD274, PLAGL2, RAB3B, PHF13, ADGRF1, EARS2, CCNT2, KDSR, TULP4, FBN1, VCPIP1, ZNF248, TFCP2L1, LINGO2, MGAT4A, PAX9, KLC2, ABCC3, LUZP2, KIAA0513, C10orf67, DCX, BEST1, SMAD3, ABCB8, RBM12B, SIAH3, CDC42EP3, SLC5A12, TLCD3B, SH3RF2, RP2, COMMD2, EPM2AIP1, SLC2A13, GOLGA6A, SOX11, NSMF, SSR1, HHLA2, ALPK1, DDX11, TRIM62, CDC5L, ADGRE2, NOX5, CDCP1, HSP90AA1, ADGRG2, FPGT, ZNF689, STAU1, TWF1, KLHL12
Column: 13287_2015_116_MOESM2_ESM.xlsx-Foglio1-Gene_name_s

Genes (31): MAP1LC3B, RUNX2, ZBTB45, EPM2AIP1, PPP2R1B, PLAGL2, ADGRF1, TPI1, GCM1, ADGRE2, SLC2A13, NSMF, TULP4, PEG10, THAP5, NOX5, HSP90AA1, HHIPL1, TFCP2L1, GTF3C1, HHLA2, ZNF662, RPS19, VPS41, SMAD3, SSR1, GOLGA6A, LUZP2, PHF13, KDSR, KIAA0513
Column: 13287_2015_Article_116.pdf-6-Gene_name

Genes (15): DCAF1, DRG2, C1orf159, HHLA2, SLC2A13, GCM1, SOX11, TRIM62, TLCD3B, ADGRE2, THAP5, PEG10, SSR1, ANXA8L1, KLC2
Column: 13287_2015_Article_116.pdf-7-TPI1

Paper: PMC4529699
